Paper: PMC3766266 (part 9 of 105)
Gene lists read by software from the paper's tables and supplementary files (Rummagene). Names were converted to human gene symbols, whatever the organism studied; row order is not kept.

Column: 1476-4598-12-70-S2.xlsx-Wang_13_down-Gene_ID
Genes (953): ABCA2, ABI1, ABLIM3, ACADM, ACADVL, ACHE, ACKR1, ACOT11, ACP2, ACSL3, ACYP2, ADAMDEC1, ADARB1, ADCY1, ADD1, ADGRB2, ADGRF5, ADGRG6, ADRB2, AFF1, AGRN, AGTPBP1, AHDC1, AHNAK, AHR, AIF1, AKAP6, ALCAM, ALDH1A1, ALDH3A2, ALDOC, ALOX5AP, AMIGO2, AMPH, ANK3, ANKRD6, ANKS1A, ANXA1, ANXA2, ANXA4, AP2A2, APBA2, APLP1, APLP2, APOC1, APOE, ARF3, ARHGAP12, ARHGAP22, ARHGDIB, ARHGEF11, ARHGEF6, ARID5B, ARL3, ARL4C, ARPC2, ARPP19, ARSF, ARVCF, ASIC1, ASIC2, ASTN1, ATF2, ATG12, ATG14, ATP1A1, ATP1B1, ATP2A3, ATP2B4, ATP6AP2, ATP6V0B, ATP6V0C, ATP6V0E1, ATP6V0E2, ATP6V1A, ATP6V1B2, ATP6V1E1, ATP6V1G2, ATP8A1, ATP9A, ATPAF2, ATXN1, AUH, B2M, BASP1, BAZ2B, BBS9, BCAR3, BCL6, BDKRB2, BICD1, BICD2, BICRAL, BIRC2, BIRC3, BLCAP, BPGM, BPHL, BRSK2, BSCL2, BST1, BST2, BTBD8, BTG2, C1S, C2CD5, C7, CACNB3, CACNG3, CADM1, CADM3, CADPS, CALCOCO1, CALCOCO2, CAMK2B, CAMK2G, CAMTA1, CAMTA2, CAP1, CAP2, CAPG, CAPZA2, CAPZB, CASC3, CASP3, CASP4, CASP8, CASP9, CAST, CBFA2T2, CBX7, CCDC93, CCL19, CCL2, CCND2, CCNT2, CCPG1, CCSER2, CD14, CD160, CD164, CD302, CD37, CD44, CD46, CD48, CD52, CD53, CD68, CD69, CD74, CD8A, CD9, CDC42, CDC42BPA, CDC42EP4, CDH12, CDH18, CDH19, CDH22, CDK11A, CDK14, CDK20, CDKN1C, CDKN2C, CDKN2D, CEBPD, CELF2, CFLAR, CHD5, CHGB, CHKB, CHRNA3, CHST1, CIC, CLASP1, CLCN6, CLEC2B, CLEC3B, CLIC1, CLIP1, CLIP2, CLK1, CLMN, CLN5, CLOCK, CLSTN1, CLSTN3, CLU, CNOT4, CNR1, CNTN1, CNTNAP2, COG5, COL15A1, COPA, COPS7A, CORO2A, CORO2B, CPD, CPE, CPEB3, CPNE3, CPQ, CPVL, CREB1, CREB3L2, CREB5, CREBL2, CREM, CRIP2, CRK, CRYAB, CSDC2, CSF1R, CSPG5, CSRNP2, CSTA, CTBS, CTDNEP1, CTNNA1, CTNNBIP1, CTNND1, CTNND2, CTSH, CTSL, CTSO, CUX1, CYB5R1, CYBB, CYLD, CYTH1, DAB2, DAPK1, DBH, DCAF8, DCLK1, DCTN1, DDAH2, DDC, DDHD2, DDIT3, DGCR2, DGKD, DIP2C, DIXDC1, DLC1, DLG5, DMTF1, DMTN, DNAJB2, DNAJB6, DNAJC16, DNAJC8, DNASE1L3, DNM1, DNM3, DOCK3, DOCK4, DPP6, DPYD, DPYSL3, DRD2, DST, DSTYK, DUSP1, DUSP14, DUSP3, DUSP8, DYNC1I1, DYNC1I2, DYNC1LI2, DYNLT1, DYNLT3, ECE1, EFCAB14, EFNB3, EFR3A, EHBP1, EIF4G3, ELAVL4, EMC1, EML2, ENO2, ENTPD4, EPB41L1, EPB41L3, EPHA5, EPHB6, EPHX2, EPN2, EPS15, ERC1, ERC2, ESYT1, ETS2, EVI2B, EXOSC10, EXTL2, EYA4, EZH1, FAIM2, FAM114A1, FAM3C, FAM8A1, FARP2, FBLN5, FBXL2, FBXO9, FGL2, FIG4, FILIP1L, FKBP1B, FLII, FLOT2, FMO3, FNBP1, FNBP1L, FOS, FOXJ2, FOXJ3, FOXO1, FOXO3, FRY, FRZB, FUCA1, FYN, GAB2, GABARAP, GABARAPL1, GABBR1, GADD45A, GAP43, GARRE1, GAS7, GATA2, GCGR, GCH1, GDPD5, GET1, GLMN, GLRB, GLS, GMFG, GNAI1, GNAO1, GNAQ, GNAZ, GNB1, GNB5, GNG12, GOLGA1, GOSR1, GPNMB, GPR162, GPR183, GRB10, GRIA2, GSAP, GSDME, GSN, GSTA4, GSTM3, GUCY1A1, GUCY1B1, HBEGF, HBP1, HCK, HCLS1, HECTD4, HEG1, HEXIM1, HIPK1, HIVEP1, HIVEP2, HLA-A, HLA-DMA, HLA-DMB, HLA-DPA1, HLA-DPB1, HLA-DQA1, HLA-DRA, HLA-DRB4, HLA-E, HLA-F, HLA-G, HMX1, HOXC4, HRK, HSPA12A, HSPA1L, HSPB1, ICMT, IFI44, IFITM2, IFNGR1, IFRD1, IFT20, IFT25, IGFBP5, IGFBP7, IGSF3, IL18, IL32, IL6ST, IL7, IL7R, INPP1, INPP5K, INSIG2, IQGAP1, ISCU, ITGA7, ITGA8, ITGB2, ITK, ITM2B, JADE2, JAK1, JCAD, JUN, JUP, KCNAB2, KCNB1, KCNG1, KCNH2, KCTD12, KCTD2, KCTD7, KDM4A, KIAA0232, KIAA0319, KIAA0408, KIAA0513, KIAA0930, KIF13B, KIF1B, KIF3A, KIF3B, KIF3C, KIF5C, KIFAP3, KIFBP, KLF6, KLF7, KLF9, KLHDC10, KLRB1, KPNA6, L1CAM, LAMA4, LAMTOR5, LAPTM5, LASP1, LCP1, LCP2, LEF1, LEPROT, LGALS2, LGALS8, LHFPL2, LIG4, LITAF, LMO2, LPCAT4, LPXN, LRIG1, LRRC41, LRRC42, LRRFIP1, LST1, LY86, LY96, LYST, LYZ, MACF1, MAGI1, MAGI2, MAP1A, MAP1LC3B, MAP2, MAP2K1, MAP2K4, MAP3K12, MAP3K5, MAP7, MAPK10, MAPK7, MAPK8IP2, MAPK8IP3, MAPRE2, MAPRE3, MAPT, MARCKSL1, MAST2, MATCAP2, MATN2, MCF2L, ME1, MED21, MED8, MFN2, MGAT4C, MIA, MICB, MINK1, MKNK1, MKRN1, MLLT11, MLXIP, MMD, MOAP1, MPP2, MPPE1, MSL1, MSN, MTF1, MTMR3, MTMR9, MTOR, MTSS1, MYC, MYCBP2, MYLK, MYO1D, N4BP2L1, NACAD, NADK, NAV3, NCALD, NCAM1, NCDN, NCKAP1, NCOA1, NCOA6, NCSTN, NDEL1, NDRG1, NDRG4, NEBL, NECAP1, NECTIN3, NEK7, NEURL1, NFE2L1, NFE2L2, NFKBIA, NFYC, NISCH, NIT1, NMI, NMT2, NNAT, NOTCH3, NPC2, NPFF, NR3C1, NRCAM, NREP, NRG1, NRXN2, NSF, NSFL1C, NTRK1, NUAK1, OAT, OAZ2, OGDH, OLFML2A, OPTN, ORAI2, OS9, OSBPL3, OSTF1, PACRG, PAFAH1B1, PAK3, PAK5, PALM, PAM, PBX1, PCLO, PCMTD2, PCNX2, PCSK1, PDE4DIP, PDK2, PDLIM5, PEA15, PEG10, PEX14, PHC2, PHF1, PHLDB1, PIK3IP1, PIK3R1, PIKFYVE, PINK1, PIP4K2A, PIP4K2B, PITPNA, PJA2, PKIA, PKN2, PLA2G7, PLAGL1, PLAT, PLCL1, PLD3, PLEKHB2, PLEKHM1, PLEKHM2, PLPP1, PLPPR4, PLXNA3, PLXNC1, PMP22, PNMA2, POLR2A, POU2F1, POU4F2, PPFIA2, PPFIA4, PPFIBP2, PPIE, PPP1R12B, PPP2CB, PPP2R5B, PPP3CB, PPT1, PRCP, PRDM2, PREPL, PRKACB, PRKAG1, PRKAR1A, PRKAR1B, PRKCB, PRKCD, PRKCZ, PRMT2, PRPH, PRPSAP1, PRR4, PRUNE2, PSAP, PSD, PSMB8, PTGDS, PTN, PTP4A2, PTPN12, PTPRA, PTPRC, PTPRD, PTPRF, PTPRH, PTPRM, PTPRN, PTPRN2, PUM1, PYGB, PYROXD1, QDPR, QPCT, RAB22A, RAB2A, RAB31, RAB3B, RAB3GAP1, RAB5B, RAB6A, RAB6B, RABEP1, RABGAP1L, RALGAPA1, RALGPS1, RAMP3, RAP1GAP2, RAPGEF2, RAPGEF5, RASSF2, RBM5, RBMS1, RCAN2, REEP1, REEP5, REL, RER1, RERE, RETREG3, REV3L, RFTN1, RFX5, RGL1, RGS1, RGS3, RGS5, RGS7, RGS9, RHOB, RHOC, RHOQ, RIMS2, RIMS3, RIN2, RIPOR2, RLF, RNASE6, RND2, RNF10, RNF103, RNF11, RNF115, RNF14, RNF167, RNF19B, RPRD2, RSBN1, RSRP1, RSU1, RTN1, RTN4, RUNDC3B, RUNX1T1, RUSC1, RYR2, SAMD14, SAMD4A, SARAF, SARM1, SASH1, SAT1, SCG2, SCN2A, SCP2, SCRG1, SDC2, SDC3, SDCBP, SELENOP, SELENOW, SEMA4F, SERINC1, SERINC3, SERPINB6, SERPINE2, SFRP1, SFXN3, SGCE, SGSH, SGSM2, SH2B3, SH3GLB1, SHC1, SKAP2, SLA, SLC18A1, SLC18A2, SLC23A2, SLC29A1, SLC30A1, SLC35A1, SLC46A3, SLC4A3, SLC4A8, SLC6A2, SLC7A7, SLC9A6, SLCO2B1, SLCO3A1, SLIT2, SMAD1, SMARCC2, SMG6, SMIM8, SMYD2, SNAP25, SNAP91, SNX13, SNX4, SOCS5, SORBS2, SOS2, SOX4, SPAG6, SPEG, SPOCK1, SPOCK2, SPOCK3, SPOP, SPTAN1, SPTBN1, SQSTM1, SRGAP3, SRGN, SRI, SRSF4, SS18L1, STAM, STAT3, STK38, STK39, STMN2, STOML1, STX12, STX1A, STX7, STXBP1, STXBP3, SULT4A1, SUPT6H, SUSD6, SV2A, SV2B, SVIL, SYF2, SYNE1, SYNGR1, SYNGR2, SYNGR3, SYNJ1, SYNJ2, SYNM, SYP, SYPL1, SYT1, SYT11, SYT17, SYT2, SYT5, TACC1, TAGLN2, TAPBP, TAX1BP1, TBC1D9, TBC1D9B, TCAF1, TCF4, TCF7L2, TDRD7, TEK, TFAP2B, TGFBR2, TGOLN2, TH, THEMIS2, THRA, THSD7A, TIA1, TIMP3, TLE5, TLN2, TLR2, TM2D1, TM4SF1, TMBIM6, TMCC1, TMEM47, TMEM59, TMF1, TMOD1, TMSB4X, TMX4, TNFAIP1, TNFAIP3, TNFRSF1B, TNFSF10, TOM1, TOM1L1, TOM1L2, TPM1, TPPP, TRAK2, TRAPPC3, TRIM2, TRIM22, TRIM23, TRIM33, TRIM66, TRPC1, TUBA1A, TUBB2A, TUBB2B, TUBB3, TUBGCP4, TUT4, TXLNA, TXNIP, TYROBP, UBE2B, UBE2E3, UBE2H, UBE2J1, UBE4B, UBL3, UBR4, UCHL1, ULK1, ULK2, UPP1, UROD, USP12, USP24, USP33, UTRN, VAMP2, VAMP3, VAMP4, VAMP8, VAT1, VCAM1, VEGFA, VPS11, VPS13D, VPS39, VSTM4, WBP2, WBP4, WDR37, WDR47, WDR7, WDTC1, WFS1, WIPF2, WSB1, WSCD1, WWP1, YIPF1, YPEL1, YWHAE, YWHAZ, ZBTB16, ZBTB20, ZBTB22, ZBTB48, ZDHHC17, ZEB1, ZEB2, ZFP36, ZFP36L1, ZFP36L2, ZFYVE9, ZHX2, ZKSCAN1, ZMYM4, ZMYND11, ZNF264, ZNF365, ZNF423, ZNF862, ZNF91, ZZEF1

Column: 1476-4598-12-70-S2.xlsx-Wang_14_down-Gene_ID
Genes (936): ABI2, ACADM, ACTG1, ACTL6B, ACVR2A, ACVR2B, ACYP1, ADCY1, ADD1, ADGRA3, ADGRB2, ADGRB3, ADGRL1, ADGRL3, ADH5, ADNP, ADRB2, AFAP1, AGAP1, AGTPBP1, AKAP1, AKAP6, AKAP9, AKR1B1, AKT3, ALDH3A2, ALDH7A1, ALMS1, ANKRD46, ANKS1A, ANP32A, APBA2, APC2, APEX1, APPBP2, AQR, ARF5, ARHGAP35, ARHGEF11, ARIH2, ARL3, ARSF, ASPHD1, ASXL1, ATAD2B, ATF2, ATP2A2, ATP8A1, ATP9A, ATPAF2, ATXN1, AURKB, AUTS2, B4GALT2, BAG6, BASP1, BAZ1B, BAZ2A, BAZ2B, BBIP1, BBS9, BCL7A, BCL9, BCLAF1, BGLAP, BICD1, BLMH, BMI1, BMPR1A, BOP1, BPHL, BPTF, BRAP, BRCA1, BRD1, BRD2, BRD3, BRD8, BRF1, BRSK2, BTBD2, BTBD3, BUB1B, C2CD3, C2CD5, CACNB3, CADM1, CAMK2B, CAMK2G, CAMLG, CAMTA1, CAND1, CAND2, CASC3, CASK, CASP3, CBFA2T2, CBX1, CBX5, CCNB1, CCNB2, CCND1, CCNE2, CCNG2, CCNI, CCNT2, CCT2, CCT3, CCT6A, CCT7, CD160, CD24, CDC23, CDC25A, CDC25B, CDC42EP4, CDC6, CDC7, CDH22, CDK11A, CDK19, CDK6, CDKN1B, CDKN1C, CDKN2C, CELF1, CENPF, CEP68, CETN3, CHAF1A, CHD3, CHD4, CHD9, CHERP, CHGA, CHRNA3, CHST1, CHST10, CHTOP, CIC, CILK1, CIRBP, CKAP5, CKS1B, CLASP1, CLEC16A, CLGN, CLIP1, CLK1, CLMN, CNOT2, CNOT4, CNOT9, CNTFR, CNTNAP2, COG2, COIL, COPS3, CORO2A, COX11, COX20, CPEB3, CPSF4, CREB1, CREBBP, CRK, CRMP1, CS, CSE1L, CSNK1E, CSRNP2, CTBP2, CTCF, CTDNEP1, CTNNBIP1, CTNND1, CTPS1, CUX1, CXADR, CYFIP2, CYTH1, DBH, DBN1, DCAF7, DCK, DCP2, DCTN1, DCTN2, DCTN3, DCX, DDC, DDX23, DDX52, DFFA, DGKD, DHFR, DHPS, DHX30, DHX57, DHX9, DICER1, DIDO1, DIP2C, DIS3, DIXDC1, DLC1, DLG5, DLGAP4, DNAJB6, DNAJC9, DNM1L, DNMT1, DOCK4, DOK4, DPP6, DUSP8, DYNC1I2, DYNLT1, DZIP3, ECPAS, EDRF1, EEF1A2, EEF1G, EFNB3, EHMT2, EIF1, EIF1AX, EIF2AK1, EIF3B, EIF4A3, EIF4B, ELAVL2, ELAVL4, ELF2, ELOVL2, ELP1, EP300, EP400, EPB41L1, EPHA5, EPM2AIP1, EPN2, ERAL1, ERC1, ERCC3, ERP44, ESPL1, EWSR1, EXOSC8, EZH2, FADS1, FAM168B, FAM171A1, FAM193A, FAN1, FANCG, FBXO21, FEN1, FER, FLAD1, FLRT1, FNBP1L, FOXJ2, FOXJ3, FOXK2, FOXM1, FOXN3, FOXO3, FRG1, FSCN1, FUBP1, FUS, FUT9, FYN, GAB2, GABARAP, GABRB3, GATA2, GATA3, GCGR, GCN1, GDI1, GEMIN4, GFRA2, GINS1, GLOD4, GNA11, GNAI1, GNAQ, GNAZ, GNE, GOSR1, GPATCH8, GPX7, GREB1, GRIA2, GRIK5, GRM8, GSE1, GSTA4, GTF2IRD2, GTF3C2, GYG2, H1-0, H1-10, H2AX, H2AZ1, H2AZ2, H4C13, H4C3, HARS2, HCFC1, HDAC2, HDAC5, HDGF, HECTD4, HELZ, HIC2, HINFP, HIP1, HIP1R, HIRIP3, HIVEP2, HLTF, HMGA1, HMGB2, HMGN1, HMGN2, HMX1, HNRNPA0, HNRNPA1, HNRNPA3, HNRNPAB, HNRNPDL, HNRNPH3, HNRNPM, HNRNPR, HNRNPU, HOXC4, HOXD3, HRK, HSF2, HTATSF1, ICA1, IDH2, IDH3B, IFRD1, IFT25, IGF2BP3, IGSF3, IK, ILF2, ILF3, ING3, INPP5K, INSM1, INTS1, IPO5, IPO9, ISL1, ITGAE, JARID2, JRK, JUN, JUP, KAT6A, KAT6B, KBTBD11, KBTBD2, KCNB1, KCNG1, KCNQ2, KDELR2, KDM1A, KDM3B, KDM4A, KDM5B, KDM6B, KHDRBS1, KHSRP, KIAA0232, KIAA0408, KIAA0930, KIDINS220, KIF11, KIF14, KIF22, KIF2C, KIF3B, KIF3C, KIF5C, KLF7, KLHL20, KLHL23, KLHL9, KMT2A, KRT10, LARP7, LBR, LEPROTL1, LIAS, LIG1, LMNB1, LMNB2, LMO1, LONP2, LRPPRC, LRRC42, LRRN3, LRRTM2, LSM5, LUC7L3, MAB21L1, MACF1, MACROH2A1, MAD2L1, MAGI1, MAGI2, MAOA, MAP7, MAPK7, MAPRE1, MARCHF6, MARCHF7, MARCKSL1, MARK3, MATCAP2, MBOAT2, MCF2L, MCM2, MCM3, MCM4, MCM5, MCM6, MCM7, MDC1, MECP2, MED1, MED13, MED13L, MED24, MEIS1, MEST, METAP2, MFAP1, MFAP3, MKI67, MKRN1, MLXIP, MMD, MPDU1, MPHOSPH9, MPP3, MPPED2, MPRIP, MSH2, MSH6, MTA1, MTF2, MTMR1, MTMR3, MTMR4, MTMR9, MTSS1, MXD4, MXI1, MYBL2, MYL6B, MYT1, MZF1, NACAD, NAP1L4, NASP, NCAM1, NCAPD2, NCAPD3, NCOA1, NCOA6, NDC80, NDUFA6, NEDD4L, NEK1, NELFA, NELL2, NEMP1, NEURL1, NFYB, NFYC, NIPBL, NIPSNAP1, NISCH, NOL4, NONO, NOP56, NOS1AP, NPEPPS, NPFF, NRCAM, NREP, NSD2, NSFL1C, NTRK1, NUCLEOLIN, NUDT1, NUMA1, NUP133, NUP188, NUP205, NUP62, NUP88, NVL, NXF1, OGDH, OGG1, ORAI2, ORC5, OSBPL8, OTUD3, OTUD4, PA2G4, PABPN1, PAFAH1B3, PAIP1, PAK3, PAK5, PALM, PAN2, PARP1, PARP2, PASK, PATZ1, PBX1, PBX3, PCBP4, PCGF2, PCLAF, PCMTD2, PCNA, PCNX2, PDS5A, PEX1, PFAS, PHB2, PHF2, PHF20, PHF21A, PHOX2B, PIAS1, PIK3R1, PIK3R3, PIP4K2B, PKIA, PLAGL2, PLXNC1, POGZ, POLA1, POLA2, POLB, POLDIP3, POLR2A, POLR2B, POLR2D, POLR2J, POM121, POU2F1, PPM1D, PPM1G, PPP1CC, PPP1R8, PPP2R1A, PPP2R3A, PPP2R5E, PQBP1, PRCC, PRIM1, PRIM2, PRKAB1, PRKCB, PRKCZ, PRKRA, PRKX, PROX1, PRPF3, PRPF6, PRPF8, PRPSAP1, PRPSAP2, PRR3, PRRC2A, PRRC2B, PRRC2C, PRUNE1, PSIP1, PSMA2, PSMC3IP, PSMD3, PSMF1, PSPH, PTMA, PTOV1, PTP4A2, PTPN4, PTPRD, PTPRF, PTPRN2, PTTG1, PUM2, PWP1, PYGB, RAB6B, RAD1, RAD21, RAD51C, RAE1, RALGPS1, RAMP3, RANBP1, RANBP2, RAPGEF2, RBBP5, RBFOX2, RBM10, RBM14, RBM4, RBM5, RBM8A, RBMS1, RBMX, RBPJ, RERE, RETREG3, REV3L, RFC2, RFC4, RFTN1, RGS7, RHOBTB3, RIMBP2, RIMS3, RLF, RMND5A, RNASEH2B, RND2, RNF115, RNF144A, RNF167, RNF44, RNPS1, RO60, RPA1, RPL18, RPL19, RPL22, RPL3, RPL38, RPL4, RPL5, RPLP0, RPRD2, RPS19, RPS3, RPS8, RRM1, RSBN1, RSRC2, RTCB, RTF1, RUNDC3B, RUNX1T1, SALL2, SARM1, SART3, SATB1, SAXO6, SCAF8, SCAPER, SCN2A, SCRIB, SCYL3, SDF2, SEMA6C, SENP3, SEPHS1, SET, SETBP1, SETD2, SETDB1, SF3A3, SF3B1, SFPQ, SFSWAP, SH2B2, SH3GLB1, SHC2, SIAH1, SLC18A2, SLC1A2, SLC29A1, SLC4A7, SLC4A8, SLC6A2, SLCO3A1, SMAD1, SMARCA4, SMARCA5, SMARCB1, SMARCC1, SMARCC2, SMARCD1, SMARCE1, SMC1A, SMC3, SMG7, SMIM8, SMN1, SMYD2, SNRNP200, SNRNP40, SNRPA, SNRPA1, SNRPB, SNRPE, SNRPF, SNW1, SNX4, SORBS2, SOX4, SP2, SP3, SPAG5, SPAG9, SPAST, SPECC1L, SPEG, SPEN, SPOCK1, SPOP, SRGAP3, SRI, SRP72, SRPK1, SRRM1, SRSF2, SRSF3, SRSF4, SRSF6, SRSF7, SRSF9, SS18L1, SSRP1, ST7, ST8SIA1, STAC, STAG1, STARD7, STAU1, STIL, STK38, STMN1, STX12, SUGP2, SUMO2, SUPT4H1, SUPT6H, SUZ12, SYF2, SYNE2, SYT11, TAF11, TAF4, TAF5, TAF6, TAF7, TARBP2, TARDBP, TATDN2, TBC1D30, TBCC, TCAF1, TCF12, TCF20, TCF4, TCF7L2, TDG, TEAD1, TENT4A, TET3, TFAM, TFAP2B, TFAP4, TFCP2, TFDP1, TIA1, TIMELESS, TLE4, TLK2, TLN2, TMCC1, TMEFF1, TMEM11, TMEM151B, TMF1, TMOD1, TNFAIP1, TNPO3, TOE1, TOMM20, TOP2A, TOP2B, TOPBP1, TOPORS, TOX3, TPX2, TRA2A, TRAF4, TRIB2, TRIM13, TRIM2, TRIM28, TRIM33, TRO, TRRAP, TSPAN5, TSPOAP1, TSPYL5, TSTD2, TTC28, TTF1, TTI1, TTK, TUBA1A, TUBB2B, TUG1, TUT4, TYMS, U2SURP, UBAP2L, UBE2C, UBE2E3, UBE2I, UBE2V2, UBE3A, UBR5, UBTF, UBXN2B, UBXN7, UCKL1, ULK1, ULK2, UNG, USP1, USP22, USP24, USP33, USP7, UTP14C, VEZF1, VGLL4, VHL, VPS72, VRK1, WASF1, WDR18, WDR45B, WIPI2, WNK1, XPO1, XPO7, XRCC5, YBX1, YPEL1, YTHDC1, YWHAE, YWHAQ, ZBED4, ZBTB14, ZBTB18, ZBTB20, ZBTB22, ZBTB39, ZBTB43, ZBTB5, ZC3H11A, ZC3H13, ZC3H14, ZC3H4, ZCCHC14, ZFHX3, ZFP37, ZHX2, ZKSCAN1, ZKSCAN7, ZMIZ1, ZMYM4, ZNF117, ZNF124, ZNF133, ZNF135, ZNF136, ZNF142, ZNF184, ZNF189, ZNF195, ZNF212, ZNF22, ZNF24, ZNF248, ZNF250, ZNF253, ZNF254, ZNF264, ZNF273, ZNF292, ZNF3, ZNF318, ZNF32, ZNF337, ZNF384, ZNF423, ZNF428, ZNF43, ZNF510, ZNF529, ZNF623, ZNF629, ZNF652, ZNF804A, ZNF821, ZNF84, ZNF862, ZNF91, ZNHIT3, ZSCAN26, ZSCAN9, ZWINT, ZZZ3

Column: 1476-4598-12-70-S2.xlsx-Wang_23_down-Gene_ID
Genes (953): ABCA8, ABCC3, ABLIM3, ACADS, ACADVL, ACHE, ACKR1, ACOT7, ACP2, ACTL6B, ACVR2A, ACYP2, ADAM19, ADAMDEC1, ADARB1, ADCY1, ADGRB2, ADGRG6, ADH1B, ADRB2, AFF1, AHDC1, AHNAK, AHNAK2, AHR, AIF1, AKAP6, AKR7A2, ALCAM, ALDH1A1, ALDH3A2, ALDH4A1, ALDOC, ALOX15B, ALOX5AP, AMIGO2, AMPD2, ANK3, ANKRD6, ANXA2, ANXA4, ANXA6, ANXA7, AOAH, AOC3, AP2A2, AP2B1, APBA2, APBB1, APBB3, APC, APC2, APLP1, APOC1, APOE, APPBP2, AQP1, ARF3, ARF5, ARHGAP1, ARHGAP12, ARHGAP22, ARHGDIB, ARHGEF11, ARHGEF6, ARID5B, ARL2BP, ARL3, ARPP19, ARSF, ASIC1, ASIC2, ASTN1, ATF2, ATP1A1, ATP1A2, ATP1B1, ATP2A3, ATP2B4, ATP6V0A1, ATP6V0B, ATP6V0C, ATP6V0D1, ATP6V0E1, ATP6V0E2, ATP6V1B2, ATP6V1C1, ATP6V1G2, ATP8A1, ATP9A, ATXN1, AUH, AVIL, B2M, B3GALT4, BAZ2B, BBS9, BCAR3, BCL6, BEAN1, BICD2, BICRAL, BIRC3, BLCAP, BLVRB, BMPR1B, BRINP2, BRINP3, BSCL2, BST1, BST2, BTBD3, BTBD8, BTG2, C1QB, C1S, C1orf216, C7, CACNB1, CACNB3, CACNG3, CADM1, CALB1, CALCOCO2, CAMK2B, CAMTA1, CAMTA2, CAP1, CAP2, CAPG, CAPN1, CAPNS1, CAPZA2, CAPZB, CARTPT, CASP1, CASP4, CASP8, CASP9, CAST, CBFA2T2, CBX7, CCL19, CCL2, CCNA1, CCND1, CCND2, CCPG1, CCR7, CCSER2, CD14, CD160, CD164, CD1D, CD2, CD27, CD302, CD37, CD3D, CD44, CD47, CD48, CD52, CD53, CD68, CD69, CD74, CD81, CD8A, CD9, CDC42, CDC42EP4, CDH22, CDH4, CDH6, CDK11A, CDKN1A, CDKN1C, CDKN2C, CDKN2D, CEBPA, CEBPD, CELF2, CELSR2, CERS6, CETP, CFLAR, CHD5, CHGB, CHN2, CHRNA3, CHST1, CIC, CLASP1, CLCN6, CLEC3B, CLIC1, CLIP1, CLIP2, CLIP3, CLK3, CLMN, CLPTM1, CLSTN1, CLSTN3, CLTB, CLU, CMTR1, CNOT4, CNR1, CNTFR, CNTN1, CNTNAP2, COL15A1, CORO1A, CORO2A, CORO2B, COX7A1, CPEB3, CPQ, CPVL, CRAT, CREBL2, CRIP2, CRTC1, CRYAB, CSDC2, CSF1R, CSNK1D, CSPG5, CSRNP2, CSRP1, CSTA, CTIF, CTNNBIP1, CTNND2, CTSH, CUL1, CYB5R1, CYB5R3, CYBB, CYLD, CYTH1, DAB2, DAPK1, DBH, DCLK1, DDC, DEPP1, DGCR2, DGKA, DHRS3, DIRAS3, DLC1, DLG5, DMTN, DNAJB2, DNAJB6, DNAJC16, DNAJC8, DNASE1L3, DNM1, DNM3, DOCK2, DOCK3, DOCK4, DOP1A, DPP6, DPYD, DPYSL3, DST, DUSP1, DUSP14, DUSP3, DYNC1I1, DYNC1I2, DYNLT3, ECE1, ECH1, EFCAB14, EFNA5, EFNB3, EFR3A, EIF4G3, ELAVL4, ELN, EMC1, EML2, ENO2, ENTPD3, ENTPD4, EPB41L1, EPB41L3, EPHA4, EPHA5, EPHB3, EPHB6, EPHX2, EPN2, EPS15, EPS8, ERC1, ERI3, ESYT1, ETS2, EVI2B, EXOSC10, FAAH, FADS3, FAIM2, FAM114A1, FAM131B, FBLN5, FBXL2, FCER1G, FCGRT, FGL2, FIG4, FKBP1B, FKBP9, FLII, FLOT1, FLOT2, FMNL1, FMO3, FNBP1L, FOXJ2, FOXJ3, FOXO1, FPR3, FRY, FRZB, FSTL3, FTH1, FUCA1, FXYD1, FYN, GAB2, GABARAP, GABARAPL1, GABBR1, GABRP, GADD45A, GALE, GALK1, GAP43, GARRE1, GAS7, GCGR, GCH1, GDPD5, GET1, GFRA3, GGT5, GLG1, GLMN, GLRB, GLS, GMFG, GNAI1, GNAO1, GNAZ, GNB1, GNB2, GNG12, GOLGA1, GPC3, GPNMB, GPR162, GPR183, GPSM3, GPX3, GRB10, GRIA2, GRN, GSN, GSTM3, GUCA1A, GUCY1B1, HAGH, HBP1, HCK, HCLS1, HCRT, HEXIM1, HIPK1, HIVEP2, HLA-A, HLA-DMA, HLA-DMB, HLA-DPA1, HLA-DPB1, HLA-DQA1, HLA-DQB1, HLA-DRA, HLA-DRB4, HLA-E, HLA-F, HLA-G, HMGCL, HMGN2, HMX1, HOXC4, HSPA12A, HSPA1L, HSPA2, HSPB1, ICAM1, ICMT, IFI30, IFITM2, IFNAR1, IFNGR1, IFT25, IGFBP5, IGFBP7, IGSF3, IL10RA, IL18, IL23A, IL27RA, IL2RG, IL32, IL6ST, IL7, IL7R, INPP1, INPP5D, INPP5K, INSIG1, IPO13, IQGAP1, ISCU, ITGA3, ITGA7, ITGA8, ITGB2, ITK, ITM2B, ITPKB, JADE2, JAG1, JAK1, JUN, JUP, KAT7, KCNAB2, KCNB1, KCNG1, KCNK3, KCTD12, KCTD2, KCTD7, KIAA0319, KIAA0513, KIF13B, KIF1B, KIF3C, KIF5A, KIF5C, KIFAP3, KLF6, KLHDC10, L1CAM, LAIR1, LAMA4, LAMTOR5, LAPTM5, LARGE1, LASP1, LCP1, LCP2, LEPROT, LGALS2, LHFPL2, LILRB4, LMNA, LPCAT4, LPL, LPXN, LRRC41, LRRC42, LRRN3, LSP1, LST1, LTB, LY86, LYST, LYZ, LZTR1, MACF1, MAD1L1, MAP1A, MAP1LC3B, MAP2K4, MAP3K12, MAP3K5, MAP7, MAPK11, MAPK3, MAPK7, MAPK8IP1, MAPK8IP3, MAPRE2, MAPRE3, MAPT, MARCHF2, MARCKSL1, MAST2, MATCAP2, MCF2L, ME1, MED8, MEIS1, MEIS2, MEOX1, MERTK, MEST, MFN2, MIA, MICB, MINAR1, MINK1, MKNK1, MKRN1, MMD, MMP15, MMP9, MOXD1, MPP2, MPP3, MRTFA, MSC, MSL1, MTMR3, MTOR, MTSS1, MXRA7, MYC, MYCL, MYH11, MYLK, MYO1D, MYO5A, N4BP2L1, NACAD, NADK, NAV3, NCALD, NCF4, NCKAP1, NCKAP1L, NCSTN, NDEL1, NDRG1, NDRG4, NDUFA6, NEBL, NECAP1, NECTIN3, NEK7, NEURL1, NFE2L2, NFKBIA, NFKBIE, NFYC, NGFR, NINJ1, NMI, NNAT, NOTCH3, NPC2, NPFF, NQO2, NR3C1, NRCAM, NRDC, NRG1, NRXN2, NSF, NTRK1, NUAK1, OGDH, OLFM1, OLFML2A, OPTN, OS9, OSBPL3, OSTF1, P2RY14, P4HA2, PAFAH1B1, PALM, PARK7, PCBP3, PCGF2, PCSK1, PCYT2, PDE4DIP, PDE6D, PDK2, PDLIM5, PEA15, PEPD, PEX14, PGAP4, PHC2, PHF1, PHLDB1, PIK3R1, PINK1, PIP4K2B, PITPNM1, PJA2, PKIA, PLA2G7, PLAT, PLCB3, PLCH2, PLCL1, PLD3, PLEC, PLEK, PLEKHM1, PLEKHM2, PLEKHO2, PLOD1, PLP2, PLPPR4, PLXNC1, PMM1, PMP22, PNMA2, PNMT, PNPLA4, PNRC1, POLD4, POR, POU4F2, PPFIBP2, PPIE, PPL, PPP1R13B, PPP1R15A, PPP1R1A, PPP1R8, PPP2R5B, PPP3CB, PPP3CC, PPP6R2, PPT1, PRDM2, PRKACB, PRKAR2B, PRKCB, PRKCD, PRKCZ, PRMT2, PROX1, PRPH, PRPSAP1, PRUNE2, PSAP, PSD, PSMB2, PSMB8, PSMD5, PSME2, PTGDS, PTGER3, PTGER4, PTN, PTP4A2, PTPN12, PTPN18, PTPN6, PTPRA, PTPRC, PTPRD, PTPRF, PTPRH, PTPRM, PTPRN, PTPRN2, PTPRZ1, PUM1, PYGB, QPCT, R3HCC1, RAB14, RAB22A, RAB3B, RAB40B, RAB5B, RAB5C, RAB6A, RAB6B, RABAC1, RABGAP1L, RABL3, RAC2, RAC3, RALGAPA1, RALGPS1, RAMP3, RAP1B, RAP1GAP2, RASSF2, RCAN1, RCAN2, REEP1, REEP2, REEP5, RELB, RER1, RERE, REV3L, RFK, RFTN1, RGL1, RGL2, RGS1, RGS19, RGS2, RGS3, RGS5, RGS7, RGS9, RHOC, RHOH, RHOQ, RIMS3, RIN2, RIPOR2, RNASE6, RND2, RND3, RNF103, RNF11, RNF14, RNF19B, RPA2, RPS6KA1, RRAS, RSBN1, RSRP1, RSU1, RUNDC3A, RUNX3, RUSC1, RWDD3, RYR2, S100A13, SAMD14, SAMD4A, SARM1, SASH3, SCG2, SCN2A, SCP2, SCRG1, SDC2, SDC3, SDCBP, SDHB, SECTM1, SELENOP, SELL, SELPLG, SERINC1, SERINC3, SERPINA1, SERPINA5, SERPINB1, SERPINB6, SERPINB8, SERPINE2, SEZ6L, SFRP1, SFXN3, SGK1, SGSM2, SH3GLB1, SHOC2, SHOX2, SIK1, SLA, SLC16A3, SLC18A1, SLC18A2, SLC29A1, SLC30A1, SLC31A2, SLC46A3, SLC6A2, SLC7A7, SLC9A6, SLCO2B1, SLCO3A1, SMARCD3, SMG6, SNAP25, SNAP91, SNPH, SNRNP40, SNTA1, SNX3, SORBS2, SOS2, SOX15, SOX4, SPINT2, SPOCK1, SPOCK2, SPTAN1, SQSTM1, SRGAP3, SRSF4, STAB1, STARD13, STAT3, STK17A, STK39, STMN2, STOML1, STX12, STX1A, STX5, STX7, STXBP3, SUPT6H, SUSD6, SV2A, SV2B, SVIL, SYK, SYN3, SYNGR1, SYNGR2, SYNGR3, SYNJ1, SYNM, SYP, SYPL1, SYT11, SYT2, SYT5, TACC1, TAF12, TAOK2, TAPBP, TAX1BP1, TBC1D9, TBXAS1, TCF7, TCF7L2, TCTA, TDRD7, TEK, TFAP2B, TG, TGFBR2, TH, THEMIS2, THRA, TLE1, TLE4, TLE5, TLN2, TLR2, TM2D1, TMCC1, TMED5, TMEM47, TMEM59, TMOD1, TMSB4X, TMX4, TNC, TNFAIP1, TNFAIP3, TNFAIP8, TNFRSF1B, TOM1, TOM1L1, TPM1, TRAF1, TRAK2, TRAPPC3, TRIM2, TRIM22, TRIM26, TRIM3, TSC2, TSPOAP1, TTC39A, TUBA1A, TUBB2A, TUBB3, TUBB4B, TUT4, TXLNA, TXNIP, TYROBP, UBE2H, UBE4B, UBR4, UPP1, UROD, USP12, USP24, UTRN, VAMP2, VAMP3, VAMP8, VAT1, VCAM1, VIM, VPS13D, VPS39, VPS45, VSNL1, VSTM4, WBP1L, WBP2, WDR37, WDR47, WDR7, WDTC1, WFS1, WIPF2, WNT4, WSCD1, WTAP, XK, YIPF1, YWHAH, YWHAZ, ZBED1, ZBTB16, ZBTB20, ZBTB48, ZFP36, ZFP36L1, ZFP36L2, ZFYVE9, ZHX2, ZMYM4, ZMYND11, ZMYND8, ZNF365, ZNF423, ZNF862

Column: 1476-4598-12-70-S2.xlsx-Wang_24_down-Gene_ID
Genes (935): ACP1, ACTG1, ACTL6A, ACTL6B, ACVR2A, ACVR2B, ADCY1, ADD2, ADGRB2, ADGRL1, ADGRL3, ADNP, ADNP2, ADRB2, ADSL, AFAP1, AGTPBP1, AHCY, AK1, AKAP1, AKAP9, AKR1B1, ALK, ALKBH1, ALMS1, ANKLE2, ANKRD40, ANKRD46, ANP32A, ANP32B, APBA2, APC2, APEX1, APLP1, APPBP2, ARF5, ARHGAP35, ARL3, ARSF, ASPHD1, ASXL1, ATAD2B, ATP8A1, AURKA, AURKB, AUTS2, B4GALT2, BAG5, BAG6, BANF1, BAZ1B, BAZ2A, BBC3, BBIP1, BCAT2, BCL11A, BCL7A, BCL9, BCLAF1, BGLAP, BID, BIRC5, BLMH, BOP1, BPHL, BPTF, BRAP, BRCA1, BRCA2, BRD1, BRD3, BRD3OS, BRD8, BRF1, BTBD2, BTBD3, BTF3, BUB1, BUB1B, C17orf75, CACNB3, CADM1, CAMLG, CAND1, CASC3, CASK, CASP3, CBFA2T2, CBX1, CBX5, CCNA2, CCNB1, CCNB2, CCND1, CCNE1, CCNE2, CCNF, CCNG2, CCP110, CCT2, CCT3, CCT6A, CCT7, CD24, CDC20, CDC23, CDC25A, CDC25B, CDC25C, CDC42EP4, CDC45, CDC6, CDC7, CDH4, CDK11A, CDK16, CDK19, CDK4, CDK6, CDKN1B, CDKN1C, CDKN2C, CDKN3, CDT1, CELSR2, CENPA, CENPB, CENPE, CENPF, CEP135, CERS6, CETN3, CHAF1A, CHAF1B, CHD3, CHD4, CHD9, CHERP, CHGA, CHST1, CHST10, CHTOP, CIB2, CIC, CILK1, CIT, CIZ1, CKAP5, CKS1B, CKS2, CLASP1, CLGN, CLK2, CLK3, CMTR1, CNOT1, CNOT2, CNOT3, CNOT4, CNOT9, CNTFR, CNTNAP2, COG2, COIL, COL9A2, COPS3, COPS6, CORO2A, COX11, COX7A2L, CPSF4, CREBBP, CRKL, CRMP1, CS, CSE1L, CSK, CSTF3, CTCF, CTDNEP1, CTNNBIP1, CTPS1, CXADR, CYFIP2, CYTH1, DBH, DBN1, DCAF7, DCK, DCTN3, DCX, DDC, DDX19B, DDX23, DDX39A, DDX49, DDX52, DEK, DHFR, DHPS, DHX38, DHX57, DHX9, DICER1, DLG5, DLGAP4, DNAJC9, DNMT1, DOCK4, DPF1, DPYSL2, DPYSL4, DUSP8, DUT, DYNLT1, EBP, ECH1, ECPAS, EDC4, EDRF1, EEF1A2, EEF1G, EEF2, EFNB2, EHMT2, EIF3B, EIF3F, EIF3K, EIF4A3, ELAVL4, ELF2, ELOB, ELP1, EP400, EPHA5, EPHB3, EPN2, ERI3, ESPL1, EWSR1, EXO1, EXOSC2, EXOSC8, EZH2, FADS1, FAM168B, FAM171A1, FAM32A, FAM89B, FANCA, FANCC, FANCG, FANCI, FARP1, FAU, FBL, FCHO1, FEN1, FLAD1, FLRT1, FNBP1L, FOXJ3, FOXK2, FOXM1, FOXN3, FOXO3, FRG1, FSCN1, FUBP1, FUS, FUT9, FYN, GABRB3, GALK1, GAMT, GATA2, GATA3, GCN1, GEMIN4, GFRA2, GFRA3, GINS1, GNAI1, GNAZ, GNB2, GNE, GPX7, GREB1, GRIK5, GRK3, GRM8, GSE1, GSTA4, GTF3C2, GTSE1, GYG2, H1-0, H1-10, H2AX, H2AZ1, H2AZ2, H2BC13, H2BC14, H2BC15, H3C11, H4C13, H4C3, HACL2, HADH, HCFC1, HCRT, HDAC2, HDAC6, HDGF, HIC2, HIP1R, HIRIP3, HLTF, HMGA1, HMGB2, HMGB3, HMGN1, HMGN2, HMGXB4, HMMR, HMX1, HNRNPA0, HNRNPA1, HNRNPA2B1, HNRNPA3, HNRNPAB, HNRNPC, HNRNPD, HNRNPDL, HNRNPH3, HNRNPM, HNRNPR, HNRNPU, HNRNPUL1, HOXC4, HOXD3, HSD17B10, HSF2, ICA1, IDH2, IFT25, IGF2BP3, IGSF3, IL7, ILF2, ILF3, ING3, INTS1, IPO5, IPO9, ISL1, ITGA8, ITGB3BP, JADE3, JARID2, JUN, JUP, KAT6A, KAT6B, KAT8, KCNB1, KCNG1, KCNQ2, KDELR2, KDM1A, KDM3B, KDM4A, KDM5B, KDM6B, KHDRBS1, KHSRP, KIDINS220, KIF11, KIF14, KIF22, KIF23, KIF2C, KIFC1, KLHL23, KLHL9, KRT10, LBR, LEPROTL1, LIG1, LIG3, LIN37, LMNB1, LMNB2, LMO1, LRRC42, LRRN3, LRRTM2, LSM12, LSM14A, LSM3, LSM4, LSM5, MAB21L1, MACIR, MACROH2A1, MAD2L1, MAOA, MAP2K6, MAPK7, MAPKAPK5, MAPRE1, MARCHF7, MARCKSL1, MATCAP2, MAZ, MBOAT2, MCC, MCF2L, MCM2, MCM3, MCM4, MCM5, MCM6, MCM7, MDC1, MDK, MED1, MED13L, MED24, MEIS1, MEIS2, MEST, MFAP3, MIEF1, MKI67, MKRN1, MMD, MORC2, MPDU1, MPHOSPH9, MPP3, MPPED2, MRPL12, MRPL9, MSH2, MSH6, MTA1, MTF2, MTMR4, MTREX, MTSS1, MYBL2, MYH10, MYL6B, MZF1, NACAD, NAP1L1, NAP1L4, NASP, NCAPD2, NCAPD3, NCAPH, NCOA6, NDC80, NDUFA6, NDUFB7, NELL2, NEMP1, NEURL1, NFYB, NIPBL, NIPSNAP1, NNT, NOC2L, NOL4, NOLC1, NONO, NOP56, NPEPPS, NPFF, NREP, NRP2, NSD2, NTRK1, NUBP1, NUDT1, NUP133, NUP155, NUP160, NUP188, NUP205, NUP88, NVL, ODC1, OIP5, ORC2, ORC5, PA2G4, PABPN1, PACS2, PAF1, PAFAH1B3, PAICS, PAIP1, PAK5, PALM, PAQR4, PARP1, PARP2, PASK, PATZ1, PBX1, PCBP2, PCBP4, PCGF2, PCLAF, PCNA, PDS5A, PELP1, PEX1, PFAS, PGAM2, PGD, PHB1, PHB2, PHF2, PHF21A, PHLPP1, PHOX2B, PIAS1, PIK3R1, PIK3R3, PIP4K2B, PKIA, PLAGL2, PLCL1, PLK1, PLK4, POGZ, POLA1, POLA2, POLB, POLD1, POLD2, POLD3, POLDIP3, POLE, POLE3, POLR2D, POLR2I, POLR2J, POLR3C, POM121, PPIH, PPM1D, PPM1G, PPOX, PPP1CC, PPP1R10, PPP1R8, PPP4C, PQBP1, PRCC, PRDX2, PRIM1, PRIM2, PRKAB1, PRKCB, PRKDC, PRKRA, PRMT1, PROX1, PRPF31, PRPF40A, PRPF6, PRPF8, PRPSAP1, PRPSAP2, PRR3, PRRC2B, PRUNE1, PSIP1, PSMA2, PSMB3, PSMB7, PSMC3, PSMC3IP, PSMC4, PSMD12, PSMD3, PSPH, PTMA, PTMS, PTOV1, PTPN4, PTPRF, PTTG1, PUDP, PUF60, PUM2, PYCR1, R3HCC1, RAB40B, RAC3, RACK1, RAD21, RAD51AP1, RAD51C, RAE1, RALGPS1, RALY, RANBP1, RANBP2, RBBP4, RBM10, RBM14, RBM15B, RBM4, RBM42, RBM8A, RBMX, RBP1, RBPJ, RECQL4, RERE, RETREG3, REV3L, RFC2, RFC3, RFC4, RFC5, RGS7, RIMS3, RNASEH2A, RNASEH2B, RND2, RNF144A, RNF44, RNFT2, RNPS1, RPA1, RPA2, RPL10A, RPL13, RPL13A, RPL17, RPL18, RPL19, RPL22, RPL27, RPL27A, RPL28, RPL30, RPL38, RPL39L, RPL4, RPL8, RPLP0, RPLP2, RPP30, RPS11, RPS15A, RPS16, RPS19, RPS2, RPS5, RPS7, RPS8, RRM1, RRM2, RRP1B, RSBN1, RTCB, RTF1, RUVBL2, SAC3D1, SAFB, SALL2, SAP30, SARM1, SART1, SART3, SCAF8, SCML2, SCRIB, SDC1, SEC11A, SEMA6C, SENP3, SEPHS1, SET, SETBP1, SETD2, SETDB1, SEZ6L, SF3A1, SF3A3, SF3B2, SF3B3, SF3B4, SFPQ, SGTA, SH2B2, SH3GLB1, SHC2, SHROOM2, SIAH1, SLC18A1, SLC1A2, SLC25A13, SLC29A1, SLC35B1, SLC6A2, SLCO3A1, SMAD4, SMAD5, SMARCA4, SMARCA5, SMARCB1, SMARCC1, SMARCE1, SMC1A, SMC3, SMC4, SMIM8, SND1, SNRNP200, SNRNP35, SNRNP40, SNRPA, SNRPB, SNRPC, SNRPE, SNRPF, SORBS2, SOX11, SOX15, SOX4, SOX5, SP2, SP3, SPAG5, SPAG9, SPAST, SPC25, SPECC1L, SPEN, SPINT2, SRGAP3, SRPK1, SRSF1, SRSF2, SRSF3, SRSF6, SRSF7, SRSF9, SS18L1, SSRP1, ST7, STAC, STAG1, STARD7, STIL, STMN1, SUGP1, SUGP2, SUMO2, SUPT4H1, SUPT5H, SUPV3L1, SUZ12, SYMPK, SYNE2, TACC2, TAF11, TAF4, TAF5, TAF7, TANC2, TARBP2, TARDBP, TATDN2, TBC1D30, TBCC, TBCD, TBL3, TBP, TBX2, TCF12, TCF20, TDG, TDRD3, TEAD1, TENT4A, TFAM, TFAP2B, TFAP4, TFCP2, TFDP1, TG, THAP11, THAP12, TIA1, TIMELESS, TK1, TLE4, TLK2, TLN2, TMEFF1, TMEM97, TMOD1, TMPO, TMX4, TOE1, TOP2A, TOPBP1, TOX, TOX3, TPX2, TRA2B, TRAF4, TRAFD1, TRAIP, TRIM13, TRIM28, TRIM32, TRIM33, TRIP13, TRO, TROAP, TRRAP, TSC2, TSPAN5, TSPOAP1, TSPYL5, TSTD2, TTC28, TTI1, TTK, TUBA1A, TUBB2B, TUFM, TUG1, TUT4, TYMS, U2AF1, U2SURP, UBA2, UBAP2L, UBE2C, UBE2E3, UBE2I, UBE2S, UBTF, UBXN1, UCKL1, UNG, UQCRFS1, URB2, USP1, USP24, USP33, USP7, UTP18, VEZF1, VPS72, VRK1, WAPL, WASF1, WDR18, WEE1, WTAP, XK, XPO1, XRCC5, YBX1, YPEL1, YWHAQ, ZBED1, ZBED4, ZBTB14, ZBTB39, ZBTB5, ZC3H13, ZC3H14, ZC3H4, ZCCHC14, ZFHX3, ZFP37, ZKSCAN1, ZKSCAN7, ZMIZ1, ZMYM4, ZNF117, ZNF124, ZNF135, ZNF136, ZNF142, ZNF146, ZNF184, ZNF189, ZNF195, ZNF205, ZNF212, ZNF22, ZNF24, ZNF248, ZNF250, ZNF253, ZNF254, ZNF273, ZNF282, ZNF292, ZNF3, ZNF318, ZNF384, ZNF423, ZNF428, ZNF43, ZNF473, ZNF510, ZNF529, ZNF623, ZNF629, ZNF638, ZNF652, ZNF804A, ZNF821, ZNF84, ZNF85, ZNF91, ZNHIT3, ZSCAN26, ZSCAN9, ZWINT
